Paper: PMC7918892
Gene lists read by software from the paper's tables and supplementary files (Rummagene). Names were converted to human gene symbols, whatever the organism studied; row order is not kept.

Column: biomolecules-11-00164.nxml--Protein_Name
Caption: of the LT group proteins identified several proteins that fulfill many of these requirements (**Table 1**)  Potential regulators of LPS tolerance. Proteins with enhanced secretion by LPS-Tolerant RAW 264.7 cells vs. control and LPS-Responding cells that have associations with cell survival along with associations with either protein metabolism, reactive oxygen species metabolism, or both. “Secreted” results include “Yes” for proteins shown previously to be secreted in mice, “Yes (related)” for proteins shown previously to be secreted in humans, or “Yes (exosome)” for proteins shown previously to be secreted in exosomes in humansSOD2SQSTM1SPP1TFRCACTBPRDX5CUL4ARPL11PSMC2LAMP1SERPINE1IL1RNMMP9
Genes (13): ACTB CUL4A IL1RN LAMP1 MMP9 PRDX5 PSMC2 RPL11 SERPINE1 SOD2 SPP1 SQSTM1 TFRC
